Paper: PMC11646616
Gene lists read by software from the paper's tables and supplementary files (Rummagene). Names were converted to human gene symbols, whatever the organism studied; row order is not kept.

Column: jiae237_supplementary_data.pdf-0-Gene_Symbol
Genes (40): ACTA2 ACTR3 ANKRD22 APOL1 ARG1 BATF2 BCL6 BLK C1QA C1QB C1QC C5 CCR6 CD160 CD1C CD3E CD40LG CD79A CD79B CDCA7 CDKN1C CXCR5 CYP4F3 DUSP3 F2RL1 FAM20A FCGR1A FLVCR2 GAS6 GASK1B GBP1 GBP2 GBP5 GBP6 GNG7 GYG1 GZMA HK3 TMBIM6 USF2

Column: jiae237_supplementary_data.pdf-1-Gene_Symbol
Genes (41): ID3 IFI44L IFITM3 KAZN KIF1B KLF2 KLHDC8B LAG3 LHFPL2 LTF MAFB MAP7D3 MMP9 MPO MTRF1L NOD2 NPC2 OSBPL10 P2RY14 PRDM1 RAB13 RABL2A RBBP8 S100A8 SCARF1 SDR39U1 SEPTIN4 SERPING1 SLPI SMARCD3 STAT1 STT3A TIMM10 TMCC1 TNIP1 TRMT2A TUBGCP6 UCP2 VAMP5 ZDHHC19 ZNF296
